Gene lists read by software from the paper's tables and supplementary files (Rummagene). Names were converted to human gene symbols, whatever the organism studied; row order is not kept.

Genes (30): PSMA1 PSMA2 PSMA3 PSMA4 PSMA5 PSMB1 PSMB10 PSMB5 PSMB6 PSMB7 PSMB8 PSMB9 PSMC1 PSMC2 PSMC3 PSMC5 PSMC6 PSMD1 PSMD10 PSMD11 PSMD12 PSMD13 PSMD14 PSMD2 PSMD3 PSMD4 PSMD5 PSMD6 PSMD7 PSMD8
Column: pbio.3002537.s009.xlsx-Figure_3a-Unnamed_1

Paper: PMC10917451
